Paper: PMC13621520
Gene lists read by software from the paper's tables and supplementary files (Rummagene). Names were converted to human gene symbols, whatever the organism studied; row order is not kept.

Column: 11658_2026_999_MOESM1_ESM.docx-1-Gene
Genes (7): MT-CO1, MT-ATP8, MT-ND2, COL1A1, BGLAP, MT-ATP6, MT-ND1
